Paper: PMC13773832
Source: Rummagene, which extracts columns of genes from supplementary tables. Genes are given as human symbols even where the study used another organism, and not in the table's order.

Column: Table1.xlsx-Sheet1-Unnamed_3
Genes (47): ABL1, AKT1, ALK, APC, ATM, BRAF, CDH1, CDKN2A, CSF1R, CTNNB1, EGFR, ERBB2, ERBB4, EZH2, FBXW7, FGFR1, FGFR2, FGFR3, FLT3, GNA11, GNAQ, GNAS, HNF1A, HRAS, IDH1, JAK3, KDR, KIT, KRAS, MET, MLH1, MPL, NOTCH1, NRAS, PDGFRA, PIK3CA, PTEN, PTPN11, RB1, RET, SMAD4, SMARCB1, SMO, SRC, STK11, TP53, VHL
